Paper: PMC3851448
Source: Rummagene, which extracts columns of genes from supplementary tables. Genes are given as human symbols even where the study used another organism, and not in the table's order.

Column: 1868-7083-5-17.nxml--Gene
Caption: are genes that are often silenced and hypermethylated during tumorigenesis. As demonstrated in Table **1**  Hypermethylation at known fragile sitesRUNX3-ARHIPARG1S100A6PTGS2DISC1GLULCLCA2MIR137BCL2L11MSH6DOK1RASSF1MLH1VHLLRP1BHOXD1FLIPKIF1AZEB2RARβFHITRARRES1PTX3PDGFRASFRP2SLIT2NR3C1GPR150APCSCGB3A1ESR1HACE1TWIST1IGFBP3HIC1ABCB1TFPI2TESCFTREN2HSPB1MYCCDKN2ACDKN2BBRINP1DAPK1BARX1FRA10AC1PTENEGR2TYSND1MGMTRETMRPL48AMICA1CALCBHRASMYOD1WT1CD44PGRGSTP1CCND2SLC6A15CHFRSELPLGBRCA2RB1PCDH20ZIC2ABCC6CDH1CDH13WWOXBRCA1SOX9CDH2SERPINB5BCL2FBLN1ARFMR1VCXFMR2
Genes (82): HOXD1, GSTP1, ABCB1, VHL, CCND2, CFTR, TWIST1, MRPL48, S100A6, PDGFRA, BCL2L11, CDKN2A, RASSF1, MYOD1, LRP1B, IGFBP3, CDKN2B, HRAS, CLCA2, SOX9, ZEB2, CDH13, KIF1A, BRCA1, HIC1, EN2, TFPI2, MSH6, PCDH20, GLUL, BRINP1, FBLN1, BCL2, AR, GPR150, PTX3, SLIT2, CDH2, APC, TYSND1, CALCB, HSPB1, SERPINB5, EGR2, DISC1, CDH1, FHIT, HACE1, SELPLG, SFRP2, VCX, PTEN, BARX1, RARRES1, ABCC6, MYC, RUNX3, BRCA2, FMR1, ESR1, DIRAS3, ZIC2, CD44, DOK1, DAPK1, AFF2, PGR, CHFR, WT1, RET, MGMT, MLH1, RB1, ARHGAP29, JAML, FRA10AC1, SLC6A15, TES, WWOX, SCGB3A1, PTGS2, NR3C1
